Paper: PMC9476627
Source: Rummagene, which extracts columns of genes from supplementary tables. Genes are given as human symbols even where the study used another organism, and not in the table's order.

Column: chen_t2d-rnaseq_0924_ddac039.xlsx-TableS1-Table_S1_All_the_genes_in_network_5_their_results_of_random_effect_model_and_validation_in_EMBL-EBI_GWAS_and_BioVU
Caption: the function and effect of identified genes on the metabolic phenome (Table 3 and **Supplementary Material, Table S3**)  Click here for additional data file
Genes (630): ABAT, ABCA1, ABCA13, ABCG1, ABHD12B, ABHD2, ABHD5, ABI3BP, ACO1, ACP3, ACSL1, ACSS2, ADAMDEC1, ADAR, ADGRE3, ADM, AFF4, AGO4, AHCTF1, ALAS1, ALKAL2, ALOX5, ALPK1, AMPH, ANKRD34B, ANKRD44, ANO10, ANXA3, ANXA9, AOAH, AP1G1, APAF1, APOL1, APOL2, AQP9, AREL1, ARFGEF1, ARHGAP25, ARHGEF33, ARK2N, ARL11, ARL15, ARMC2, ARMH2, ATP2B1, ATXN1, ATXN7, B3GALT2, B3GNT8, B4GALT5, BABAM2, BAMBI, BASP1, BAZ2B, BCL2L11, BCL6, BCLAF3, BEND7, BICD2, BIN2, BLTP1, BMAL1, BMX, BOD1L1, BRWD3, BTN3A1, BTNL8, C14orf93, C16orf54, C1QTNF7, C1orf56, C3orf62, C4BPA, C5AR1, C5AR2, C5orf58, CA4, CACNA1E, CALB1, CALML4, CAMP, CANT1, CAPNS2, CARD8, CARS1, CASP5, CASP8, CASS4, CC2D2A, CCDC125, CCDC181, CCDC80, CCL4L2, CD177, CD274, CD82, CDC42EP3, CDK14, CDK19, CDK5R1, CDKL5, CDS2, CEACAM1, CEACAM3, CEACAM4, CELF2, CEMIP2, CEP170, CEP63, CFAP58, CFAP92, CFLAR, CHI3L1, CHRNB2, CHST11, CHST15, CIBAR1, CKAP4, CKLF, CLCN4, CLMN, CLRN1, CLTC, CNOT11, CNRIP1, CNTNAP3, COL6A6, CORIN, CP, CPEB2, CR1, CREB5, CRISP3, CRISPLD2, CRYBA1, CSF2RB, CSNK1A1L, CSRP2, CXCL16, CXCL6, CXCR1, CXCR2, CYP4F3, CYTH4, DACH1, DAPK2, DCAF4L1, DDX60L, DEF8, DENND10, DENND5A, DGAT2, DGLUCY, DHRS12, DHRS13, DHTKD1, DHX8, DICER1, DIP2B, DMXL2, DNAH7, DNAI7, DNTTIP1, DOCK4, DOCK5, DOK4, DPY19L3, DRC12, DTX3L, E2F3, EBLN2, ECHDC3, EFHC1, ELAPOR1, ELMO2, ENDOU, ENTPD1, EPHB1, ERGIC1, ERV3-1, ETS2, EXTL3, EYS, F11R, F5, FAM20A, FAM53C, FBXL13, FBXO40, FCAR, FCGR3B, FCGRT, FFAR2, FKBP1A, FLI1, FMNL2, FNDC3B, FNIP1, FOLR3, FRAT2, FRY, FSD2, FUT7, FYB1, GALNT14, GCNT7, GDAP2, GJB7, GNAI2, GNAT2, GNRH1, GPR141, GPR143, GPR155, GPX3, GRAMD1C, GUCY2C, H1-6, HAL, HCAR2, HCAR3, HCK, HEATR5A, HERC3, HEXIM2, HIVEP1, HK2, HLA-C, HORMAD1, HSPBAP1, HYCC2, IDS, IFI16, IFITM2, IFITM3, IFNAR1, IFNAR2, IFNK, IGF2R, IHO1, IL16, IL18R1, IL18RAP, IL1B, IL1R1, IL1R2, IL1RAP, IL1RN, IL6R, INHBB, INKA2, INO80D, INPP5A, IPCEF1, IRAG1, IRF1, IRF9, ISL2, ITGAM, ITSN2, IVNS1ABP, JADE1, JDP2, JMJD1C, KAT6A, KCNH7, KCNJ15, KCNS1, KDELR3, KDM3A, KDM6A, KIAA0040, KIAA0232, KIAA0319, KIAA0825, KIF13A, KIF27, KLF6, KLHL2, KLHL21, KLHL27, KLLN, KPNA1, KPNB1, KRT23, KY, LAMB1, LAPTM5, LATS2, LCOR, LETM2, LILRA2, LIMS2, LIN7A, LONRF3, LPCAT3, LPP, LRG1, LRRC17, LRRC25, LRRC4, LRRFIP1, LRRK2, LSMEM1, LTB4R, LYN, LYSMD1, LYST, LYVE1, MAB21L3, MAEA, MAK, MANSC1, MAP3K5, MAPK3, MBOAT7, MCC, MCTP2, MEFV, MEGF11, MEST, MGAM, MGAM2, MKLN1, MKRN3, MME, MMP21, MMP8, MMP9, MPPE1, MPZ, MPZL1, MSL1, MSRA, MTFR1, MTMR10, MTMR4, MX2, MXD1, MYD88, N4BP1, NABP1, NCF1, NCOA1, NDEL1, NECAB1, NEDD9, NF1, NFKBIA, NFXL1, NFYA, NHS, NIBAN1, NIN, NINJ1, NIPBL, NLRP12, NOXRED1, NPEPPS, NQO2, NRM, NSUN7, NUDT16, NUFIP2, NUMB, OGA, OLFM4, OMG, OR2B11, OR52W1, ORAI2, ORM1, OSBPL2, P2RY13, PACSIN2, PADI4, PAG1, PAK1, PAK2, PAN3, PARD6G, PCNX1, PDK3, PDS5B, PECAM1, PELI1, PFKFB4, PGLYRP1, PGM5, PHC2, PI3, PIGB, PILRA, PLAC9, PLAGL1, PLAU, PLCG2, PLEKHO2, PLXNC1, PNPLA1, POR, POU2AF3, PP2D1, PPIF, PPM1F, PPP1R12B, PPP1R3B, PPP2R3A, PPP4R1, PPTC7, PRDM10, PRKCB, PROK2, PRPH2, PTPRE, PTPRJ, PUM2, PUS10, QRFP, RAB11FIP1, RAB11FIP4, RAB14, RAB36, RAB3D, RAF1, RALGAPA2, RAPGEF2, RARB, RASSF3, RASSF5, RBM22, RBM44, RBM47, RBMXL1, RC3H1, RCOR1, REC114, RELCH, REPS2, RESF1, RFLNB, RGS19, RGS3, RHOG, RICTOR, RIPK1, RIPOR2, RNASET2, RNF103, RNF111, RNF145, RNF149, RNF169, RNF185, RNF24, RNPC3, ROPN1L, RPGR, RPS6KA1, RPS6KA5, RTN3, RUBCNL, RUNDC3B, RUNX2, S100A11, S1PR3, SBF2, SCG3, SCRN3, SCRT2, SEC24D, SEC61A2, SECTM1, SELPLG, SEMA7A, SERPINB8, SERPINE3, SHISA5, SHOC1, SIGLEC5, SIPA1L1, SIPA1L2, SIRPD, SKAP2, SLA, SLC10A1, SLC12A1, SLC12A6, SLC16A3, SLC22A1, SLC22A15, SLC26A8, SLC37A3, SLC38A11, SLC49A4, SLC51A, SLC6A6, SLC7A11, SLC8A1, SLPI, SMAD9, SMCHD1, SMCO3, SMCR8, SMIM8, SMPD3, SNAI3, SNAP29, SNX11, SNX32, SORL1, SP1, SPAG9, SPATA1, SPATA13, SPINK9, SPP1, SRGAP2B, SRPK2, SRSF12, SSH2, ST6GALNAC2, ST6GALNAC3, STARD5, STAT3, STAT5B, STEAP4, STRN, STS, STX3, STXBP5, SULT1B1, SYNJ1, TADA2B, TAFA2, TAGLN2, TALDO1, TAOK1, TAS2R39, TAS2R40, TBC1D14, TBC1D2B, TBXAS1, TECPR2, TESMIN, TET2, TFEB, TGFA, TGM3, TGM4, THBD, THOC5, TIAM2, TIGD3, TLE4, TLR6, TMCC1, TMCC3, TMED8, TMEM107, TMEM120A, TMEM140, TMEM164, TMEM185B, TMEM252, TMEM260, TMEM272, TMEM43, TMEM45B, TNFAIP1, TNFRSF10C, TNFRSF12A, TNFSF14, TNPO3, TP53INP1, TPR, TRAF6, TRANK1, TREM1, TREML2, TRIM13, TRIM33, TRPC4AP, TRPM6, TSEN34, TUBA4B, TUFT1, TUG1, TUT7, UBASH3B, UBR3, UBXN2B, UGT8, UQCC6, USP3, VASH2, VAV3, VIPAS39, VPS8, VSIG10, VSIG4, VSIR, WDFY3, WIPF1, XKR8, XPC, ZBED6, ZBTB18, ZBTB26, ZBTB34, ZBTB37, ZBTB49, ZBTB7B, ZC3H11A, ZDHHC18, ZFTA, ZKSCAN7, ZNF18, ZNF217, ZNF324, ZNF396, ZNF397, ZNF398, ZNF417, ZNF438, ZNF552, ZNF585A, ZNF641, ZNFX1, ZSWIM6

Column: chen_t2d-rnaseq_0924_ddac039.xlsx-TableS2-Table_S2_Results_of_single_gene_analysis_based_on_mixed-effect_model
Caption: the function and effect of identified genes on the metabolic phenome (Table 3 and **Supplementary Material, Table S3**)  Click here for additional data file
Genes (215): ADA, ADAM10, ADORA2B, AGK, AIRIM, ANKRD34B, ANKRD37, ANKRD50, ANKS3, APLP2, ARL3, ARMC5, ARRDC4, ATP2B1, ATP6AP1, ATP8B4, BCAT1, BTN3A3, C15orf62, C17orf100, C22orf23, C4BPA, CAST, CAVIN2, CBX7, CCNF, CCR8, CEACAM21, CEP72, CERT1, CHRFAM7A, CIRBP, CPNE8, CPSF4, CRY1, CTSA, CTTN, CYRIA, DCAF16, DCAF17, DENND2D, DFFB, DHX8, DNAJA3, DOCK2, DUSP5, DXO, DYNC2I1, DYNC2I2, EGR2, EVL, FAF1, FAM174C, FBN2, FBXW4, FCRL6, FLYWCH2, GASK1B, GBA1, GGACT, GGNBP2, GLIPR1L1, GOLGA8K, GOLGB1, GP5, GPR15, GSTM4, H2BC13, H2BC15, H3C13, HMGCR, HMOX2, HNRNPH2, HOOK3, HOXB4, IMPA2, INTS15, INTS9, ITGAM, KDM8, KHDRBS1, KIAA0408, KICS2, KIF22, KLF5, KLHL5, KRT18, LAGE3, LILRA3, LIME1, LMNA, LPCAT3, LSM2, LY9, MARCHF5, MATK, MCTP1, MDP1, MED27, MILR1, MTCP1, NAA10, NAIF1, NAIP, NBPF9, NCAPH2, NCR1, NKG7, NLRC4, NMT2, NOL12, NRP1, OS9, OSBPL1A, OXCT1, P3H4, PABPN1, PAFAH1B1, PAK1, PALLD, PASK, PCBP4, PCNX2, PDCD6IP, PDGFA, PEX11A, PEX39, PGBDF, PIM2, PITRM1, PLA2G4B, PLD1, PRKG1, PRLR, PRPF38A, PSAP, PSPN, PTGFRN, PTPN12, PTPRCAP, PTPRM, PTTG1, RBFA, RCBTB2, RD3L, RIC1, RIC8B, RMDN3, RNF144B, RNF146, RNF220, ROCK1, RPL28, RTF1, RUNDC3B, S1PR3, SASH1, SBF2, SEL1L, SEMA4F, SERPINI2, SETD6, SGMS2, SGPL1, SIGLEC15, SIGMAR1, SIRAL2, SLAMF7, SLC25A15, SLC25A26, SLC2A4RG, SLC6A12, SMAD5, SMYD4, SPG11, SRGAP2B, ST6GALNAC6, ST8SIA1, STN1, STON2, SYK, TASP1, TDRD9, TESPA1, TGFBR3, THEM6, TIMM29, TK2, TLN1, TMEM144, TMLHE, TMTC1, TPR, TRABD2A, TRAP1, TRPS1, TRPT1, TSR3, TYSND1, UACA, UBE2S, UMPS, USP3, VAMP5, VCAN, VCL, WDR47, ZBTB25, ZNF446, ZNF548, ZNF574, ZNF697, ZNF700, ZNF835, ZSCAN25
